Paper: PMC4694948 (part 1 of 2)
Gene lists read by software from the paper's tables and supplementary files (Rummagene). Names were converted to human gene symbols, whatever the organism studied; row order is not kept.

Column: oncotarget-06-26729-s007.xlsx-HypoM_and_upReg_in_aHSCs-Genes_hypomethylated_AND_upregulated_during_activation_of_human_HSCs_N_134
Caption: We find 416 genes (**Supplementary Table S7**)
Genes (133): ACTG2, ADAM19, ADGRD1, AGAP1, AHNAK2, ALDOA, AMZ2, APBA2, ATAD2, BDKRB1, CAP2, CCNF, CD248, CDCA5, CLIP3, CNIH4, CNTNAP1, COL16A1, COL4A1, COL6A2, CTPS1, DCPH1, DDHD1, DEGS1, DENND2B, DESI2, DKK3, DLG5, DLGAP4, DNM1L, DPYSL4, DRAP1, DSTN, DYNLT1, EEA1, ELL3, EMC1, ENDOD1, ENTREP3, EPDR1, EPRS1, EVA1A, FAM162B, FAM199X, FAM20C, FAT1, GDF6, GFPT2, GLIS2, GPC1, GPX7, HEATR5A, HK1, HK2, HSPB7, ICMT, IQGAP3, KCNMA1, KDELR3, KLHL21, LDOC1, LOXL1, LOXL2, LOXL3, LPCAT1, LRIG1, MACIR, MAGED1, MAGED4, MAGED4B, MAP3K20, MCUB, MEAK7, MFAP5, MOSPD1, MTHFD2, MYL9, NALF1, NAT14, NAV1, NCS1, NEFM, NFIX, NIPAL3, NQO1, NT5DC2, NUDT6, NUP133, P3H3, PANX1, PDLIM2, PDLIM7, PDZRN3, PEX7, PGRMC2, PHF13, PLXNA1, PPME1, PRAF2, PROSER3, PTGIR, PTK7, PXDN, QSOX1, RNF149, SACK1D, SCUBE3, SGCE, SIPA1L1, SLC16A3, SLC39A6, SLC9D1, SPOCK1, SUSD2, SYNC, TBX18, TEAD3, THBS2, TIGAR, TIMM22, TMEM165, TMEM203, TPST1, TRIM32, TSPAN17, TUBA1C, UNC119B, WASHC3, WEE1, ZHX3, ZNF469, ZNF703, ZUP1

Column: oncotarget-06-26729-s007.xlsx-HyperM_and_downReg_in_aHSCs-Genes_hypermethylated_and_downregulated_during_activation_of_human_HSCs_N_282
Caption: We find 416 genes (**Supplementary Table S7**)
Genes (257): ABCG2, ABCG5, ACACB, ACCS, ACSL5, ADAMTS9, ADCY4, ADGRL4, ADORA3, ADPRH, ADRA1B, AFAP1L2, AFDN, AFMID, AGXT2, AKAP1, AKAP7, ALB, ALDH5A1, ALPL, AMN1, ANGEL1, ANKRD44, ANKRD55, APCDD1, APOB, AQP8, ARHGDIB, ARHGEF3, ARHGEF35, ARK2C, ARL4A, ASGR2, ATF5, ATP8A1, BCL2A1, BHMT2, BKGD, BNIPL, BTBD3, C1orf115, C3orf22, C4BPA, C4BPB, C6, C7, C8B, C8G, CADM1, CBX2, CCDC149, CCDC88C, CD34, CD4, CD68, CDC14A, CDKN1C, CDO1, CDRT15, CDYL2, CELA2B, CFAP57, CLDN1, CLSTN3, CMTM7, CMTM8, CNKSR1, CNKSR3, COLEC11, COLEC12, CORO1A, CPM, CSGALNACT1, CXADR, CXCL9, CYP27A1, CYP2D6, CYP7B1, DDX60, DGKE, DIPK1B, DOCK9, DUSP6, DYNC1I2, ECH1, EFNB2, ELK4, ETS2, EVA1C, F11R, F7, FAM20A, FAM221A, FCER1G, FIGLA, FOXC1, FOXO1, FRMD4B, FRZB, FYB1, FZD5, GABBR1, GABRR2, GALM, GARRE1, GCH1, GGTA1, GIPC2, GLUL, GNA14, GPR150, GPR151, GPRC5C, H1-4, H4C1, HAO2, HAVCR2, HCLS1, HES1, HIBCH, HID1, HK3, HLA-DOA, HLF, HMGCLL1, HPGD, HPR, HSD17B11, HSPA1B, IGSF6, IPO11, ITIH4, ITSN2, JAM2, KBTBD2, KCNJ2, KCTD15, KDM4D, KL, KLHL2, KMO, LECT2, LGI1, LILRB3, LIMCH1, LIMS2, MAPK11, MAST4, MMP15, MPEG1, MTARC1, MTHFS, MTSS1, MTTP, MX1, MYH14, MYOM2, N4BP2L1, NAMPT, NEK3, NFIA, NGEF, NHSL1, NOVA1, NPFFR1, NPPC, NRGN, NUDT3, ORAI1, OTULINL, PAPLN, PELI1, PGCKA1, PITPNM2, PLAC8, PLEK, PLEKHG1, PLGLB1, PLGLB2, PON3, PPP1R36, PPP1R9A, PPP2R5A, PRDM1, PRKCQ, PRKX, PRTG, PTPRB, RALGAPA2, RALGDS, RAMP2, RAPGEF3, RAPGEF4, RASGRP3, RASIP1, RASL11B, RASSF5, RBM47, RBP5, RCBTB2, REL, REPIN1, RFK, RGCC, RHOU, RNF138, SCIMP, SDC1, SDCBP2, SELE, SEMA6A, SERPINF2, SHROOM1, SIK1, SKIDA1, SLAIN1, SLC16A14, SLC25A37, SLC27A2, SLC2A2, SLC40A1, SLC6A11, SMAD6, SMAD9, SNRK, SORL1, STARD3, STRBP, SULT1C4, SYT15, TAP2, TCF15, TCIM, TDRP, TECTA, TGIF2, THSD7A, TLR2, TLX3, TMEM150C, TMEM37, TMTC1, TNFSF10, TSPAN13, TSPAN15, TTPA, TUBB1, UGT1A5, UPB1, VWF, ZDHHC23, ZFTA, ZNF211, ZNF22, ZNF394, ZNF423, ZNF521

Column: oncotarget-06-26729-s005.xlsx-HEP_specific_1184-Genes_specifically_methylated_in_HEPs_N_1184
Caption: HSCs and LSECs, while 10–16% are uniquely methylated in either cell type (Figure 2E; **Supplementary Table S5**)
Genes (1070): A2M, A2ML1, AADACL4, AAR2, ABCC10, ABCG2, ABHD14B, ABHD16A, ABHD6, ABTB1, ACAD10, ACAP1, ACCS, ACP1, ACP5, ACRBP, ACTBL2, ACTN1, ACTR10, ACTR3B, ADA2, ADAMTSL4, ADARB2, ADGRG2, ADH7, ADIG, ADO, AGAP2, AGAP3, AGRP, AHSP, AIMP1, AIMP2, AK8, AKTIP, ALAD, ALDH16A1, ALOX15, AMIGO3, ANGEL2, ANK3, ANKAR, ANKRD13C, ANKRD52, ANKZF1, ANXA2, AOC2, AP2M1, APH1A, APLNR, APOBEC3B, APOL5, APPL1, AQP4, ARHGAP27, ARHGAP28, ARHGAP33, ARHGEF2, ARHGEF39, ARHGEF9, ARID4A, ARID4B, ARL6IP1, ARMC1, ARMC12, ARNT, ARPC3, ARRDC4, ARRDC5, ASAP1, ASAP3, ASB4, ASB7, ASF1B, ASL, ASNSD1, ATAD1, ATF7IP, ATG7, ATP5F1A, ATP6V0D1, ATP6V0E1, ATP6V1E1, ATP6V1G1, B3GAT2, B3GNT2, B3GNT8, B4GALT5, BABAM1, BACH2, BAIAP2, BAIAP2L1, BATF, BCAR3, BCLAF3, BEX2, BGN, BICD1, BICDL2, BIN1, BIVM, BMX, BNC2, BPIFA2, BPNT1, BRD3OS, BTBD1, BTBD3, BTBD9, C15orf61, C17orf100, C1QTNF5, C1orf50, C1orf54, C20orf96, C2CD5, C3orf22, C4orf33, C4orf36, C9orf78, CA11, CA7, CACNA2D1, CACUL1, CAP1, CAPRIN2, CAPZA2, CASP8, CATSPER4, CAV1, CAV2, CAVIN4, CC2D1B, CCDC13, CCDC138, CCDC160, CCDC61, CCDC7, CCL20, CCL24, CCN4, CCNB2, CCNK, CCPG1, CCRL2, CD101, CD19, CD1C, CD209, CD302, CD38, CD4, CD47, CD63, CD99, CDC14C, CDC27, CDC37L1, CDH18, CDH3, CDK5RAP1, CDKL2, CDKN2A, CELF1, CENATAC, CENPT, CEP192, CEP295, CES3, CFAP263, CFAP44, CFAP65, CFAP77, CFAP95, CFTR, CGA, CHRM1, CHRNA6, CHRNB4, CHRNE, CHST11, CHST15, CIAO2A, CIMAP1A, CIMIP2B, CIPC, CKAP2, CKAP2L, CLCNKB, CLDN16, CLDN9, CLEC4D, CLINT1, CMPK1, CMSS1, CMTM3, CNNM1, CNNM3, CNPY1, CNTF, COG4, COLGALT1, COMMD10, COMP, COPB2, COPZ1, COX7A1, CPQ, CPT1C, CRBN, CREBL2, CRELD2, CRIPTO, CRMP1, CSAD, CSF2, CSNK1A1, CSNK1G1, CSRP1, CST6, CSTB, CSTPP1, CTCF, CTSF, CXCL12, DAAM2, DCLK2, DCN, DCTN3, DDX46, DDX59, DEFB131A, DENND2A, DENND3, DGKQ, DHX32, DHX9, DIRAS3, DMRT1, DNA2, DNAAF10, DNAAF4, DNAJB1, DNAJB6, DNAJB7, DNAJC28, DOHH, DPF2, DPP8, DPPA3, DPPA4, DRP2, DTHD1, DUS4L, E2F6, ECHS1, ECPAS, EDARADD, EDEM3, EEF2KMT, EFHC2, EIF2AK2, EIF2B3, EIF3G, EIF4A2, EIF4B, EIF4G3, EIPR1, ELAVL1, ELK4, EMP3, ENDOU, ENHO, ENOX2, ENPP6, ENTPD1, EPHX4, ERC2, ERCC4, ERI3, ESX1, EXD3, EXOG, F2RL3, F7, FABP3, FABP4, FABP7, FAHD2B, FAM156B, FAM168B, FAM216A, FAM221A, FAM3A, FAM78A, FAM89A, FANCD2, FARS2, FAXDC2, FBLL1, FBXL22, FBXL8, FBXO8, FERMT2, FGF11, FGF17, FGF19, FIGLA, FIS1, FOSL1, FOXD2, FOXH1, FREM1, FRMPD4, FRRS1L, FSIP1, FUS, FXR1, FXYD4, FZD8, GABRA4, GABRP, GABRR1, GAN, GARIN3, GATA5, GATB, GCK, GCSH, GDF3, GFER, GFOD1, GFRA3, GGA3, GGCX, GINS1, GJA8, GLB1L2, GLTP, GNAI2, GNLY, GOLM2, GOLT1B, GPATCH11, GPBAR1, GPBP1, GPC2, GPHA2, GPN2, GPR137C, GPR153, GPSM2, GREB1L, GRIA3, GRSF1, GSTM2, GSTP1, GTF2H5, GTPBP8, GUF1, H1-10, H1-4, H1-8, H2AZ1, H2BC17, H3-4, H3C11, H3C12, H3C6, H3C8, HAPSTR1, HAT1, HBS1L, HDAC7, HDIP1, HEATR3, HEBP1, HECTD4, HHIP, HHIPL2, HIC2, HINFP, HLA-DOA, HLA-DQB2, HLA-DRA, HLA-DRB5, HOXA3, HOXC13, HPF1, HRAS, HSPA1B, HSPA5, HTR5A, HTRA4, HYKK, IAPP, IARS2, IBTK, IDNK, IFNK, IFT54, IGFBP6, IHH, IL17A, IL18BP, IL1RAP, IL20, IL22RA1, IL4, IMPG2, INAFM1, IPO5, IQCC, IQCH, IRAK2, IRF2BP1, ISYNA1, ITGA6, ITGAE, ITPR1, IVD, KAT7, KATNB1, KCNAB2, KCNC1, KCNG4, KCNK15, KCNK3, KCNN2, KDELR2, KDM4D, KHDRBS1, KIAA0319, KIAA1210, KIF26A, KIF5C, KLF1, KLF5, KLHL15, KLHL35, KLHL41, KLK12, KRABD3, KRT33B, KRT35, KRT39, KRT72, KRT84, KRTAP22-1, KRTAP6-2, LAMC1, LCE1D, LDLRAD3, LEFTY2, LGALS2, LGALS7, LHFPL2, LIMK1, LIMK2, LIN37, LIPH, LMTK2, LPAR3, LPAR5, LRMDA, LRP11, LRRC23, LRRC32, LRRC4, LRRC42, LRRC55, LRRC56, LRRC75A, LRRN3, LRTM2, LRTOMT, LRWD1, LUC7L2, LUZP1, LY6G6F, LY6K, LYN, LYRM2, MAB21L1, MACROH2A2, MAD1L1, MAGEA8, MANEAL, MAP10, MAP1S, MAP2K2, MB21D2, MBD3L5, MBNL3, MCTS2, MCUR1, MDFIC, MED17, MED28, MED8, MEF2C, MEGF8, METRNL, METTL16, MFAP1, MFN1, MFRP, MFSD1, MICU3, MID1, MIEN1, MIGA1, MIXL1, MKRN2, MLH3, MME, MMP13, MMP14, MNMIP1, MPPED2, MPV17L, MRPL17, MRPL20, MRPS24, MRPS27, MS4A4A, MSR1, MSX1, MTAP, MTIF2, MTMR14, MTMR2, MTR, MTSS2, MTX2, MYH13, MYH9, MYL4, MYO1C, MYO3B, MYO6, NAALADL1, NACA, NANOS3, NBR1, NCKAP5L, NDRG2, NDST4, NDUFA12, NDUFA2, NDUFB4, NDUFS2, NEIL3, NELL2, NF1, NHERF1, NIP7, NKX2-8, NLRP2, NLRP6, NMT1, NOCT, NOL6, NOP53, NOS2, NOXO1, NPFF, NRGN, NRROS, NT5C, NTN1, NUP98, NXNL2, OGFOD3, OR10G3, OR13J1, OR1L6, OR2C1, OR3A3, OR4D11, OR52M1, OR5AP2, OR6T1, OR8H2, OR8H3, ORC2, OSGEPL1, OTOA, OTOR, OTUD4, OTUD7A, P2RY12, P2RY14, P3H4, PABIR3, PABPC1L2B, PABPC4L, PAFAH1B3, PAK1IP1, PAK4, PAPOLA, PAPOLG, PAQR8, PARD6A, PARP1, PARVA, PATL1, PAXBP1, PBDC1, PBX3, PCDHA10, PCDHB3, PCDHB4, PCDHB5, PCDHGA11, PCDHGA4, PCDHGA5, PCDHGA9, PCK2, PCLAF, PCSK1N, PCYOX1, PDAP1, PDCL, PDGFRL, PDIA6, PDPR, PDX1, PEAK1, PELI1, PEPD, PER2, PEX39, PFAS, PFN3, PGBD3, PHC1, PI16, PIGX, PIK3C2G, PIK3CB, PKD2L1, PKD2L2, PLAAT5, PLAG1, PLEK2, PLK1, PLLP, PLPBP, PLPPR2, PLVAP, PMAIP1, PNLIP, PNLIPRP3, PNPT1, PNRC2, POLD2, POLL, POLR1A, POLR1E, POLR2J, POLR3K, PPAN-P2RY11, PPDPFL, PPP1R2, PPP1R9A, PPP2R2A, PPP6R1, PRAMEF2, PRDM5, PRDX1, PRELP, PRICKLE1, PRKCSH, PRKD2, PRKD3, PRKRIP1, PRKX, PRNP, PROCA1, PRORP, PRP4K, PRPS1, PRR14, PRR3, PRSS54, PRTFDC1, PRTG, PRX, PSMD11, PSMD9, PSMG2, PTBP3, PTH1R, PTPRH, PTPRS, PTRH2, PWWP3B, PXDC1, PXMP2, PYGO2, QPCTL, QPRT, QSER1, QTGAL, R3HDM2, RAB11FIP4, RAB22A, RAB8B, RAB9A, RABGAP1L, RABIF, RAD51AP1, RALGPS1, RAMAC, RAMP2, RANBP10, RANBP6, RAP2A, RAPSN, RASGRP3, RBM12B, RBM25, RBM33, RBM8A, RBPJ, RC3H2, RCBTB2, RCC1, RDH8, RETREG1, RFK, RGS9, RHBDD2, RIC1, RIMOC1, RIOK3, RIOX1, RNASEH2B, RNASEH2C, RND2, RNF135, RNF168, RNF220, RNF25, RNF4, RNPEP, ROPN1B, RPA1, RPF1, RPL14, RPL26, RPL30, RPL5, RPS17, RPS19, RPS19BP1, RPS6KA2, RPS6KB1, RPTN, RSBN1, RSBN1L, RSPRY1, RSRP1, RTN3, RTP1, S100A13, S100A14, S100A5, S100G, SAAL1, SACM1L, SALL1, SAMD1, SAMD7, SAR1A, SCCPDH, SCD5, SCG5, SCIMP, SCN8A, SDE2, SEC16A, SEC24D, SEC31B, SEC61G, SEC62, SELENOM, SEPTIN11, SERPINB10, SERPINI1, SERTAD3, SF3B4, SFXN2, SFXN3, SH2D6, SH3KBP1, SH3PXD2B, SH3YL1, SHISA6, SIGLEC1, SIGLEC14, SIK3, SIRT1, SIRT4, SLC10A4, SLC13A3, SLC13A5, SLC16A7, SLC22A15, SLC24A4, SLC25A23, SLC25A32, SLC25A37, SLC25A43, SLC27A3, SLC27A5, SLC2A12, SLC2A3, SLC30A5, SLC38A10, SLC39A13, SLC39A2, SLC4A7, SLC7A10, SLC7A5, SLC7A6OS, SLC7A7, SLC7A9, SLFN5, SLITRK2, SLTM, SMAGP, SMCO4, SMIM21, SNAI3, SNAPC5, SNRNP25, SNRPF, SNTN, SNU13, SNX1, SOAT1, SOD3, SOSTDC1, SOX18, SP1, SP2, SP8, SPACA4, SPAG9, SPATA19, SPATA31D1, SPG21, SPMIP9, SPRY4, SPTY2D1, SQSTM1, SRARP, SRD5A1, SRSF2, SRSF6, ST8SIA3, STC2, STK11, SUSD1, SYN2, SYT2, SYT5, SYT9, TAB3, TADA1, TAF1A, TAF1B, TAF5, TAGLN3, TAS2R42, TBCC, TBL3, TBPL2, TCEA2, TCF12, TCF20, TCFL5, TCL1B, TDRD3, TENM2, TENT5C, TGDS, TGFBR1, TGIF1, TGIF2, THAP6, THUMPD2, TIAL1, TIMM17A, TIMP3, TIPIN, TLR3, TLR5, TLR9, TM2D1, TM2D3, TMBIM6, TMC1, TMC7, TMCC1, TMED3, TMED4, TMED5, TMEM115, TMEM125, TMEM185B, TMEM192, TMEM205, TMEM222, TMEM233, TMEM237, TMEM244, TMEM254, TMEM26, TMEM39B, TMEM70, TMEM72, TMEM9B, TNFRSF13C, TNFRSF1A, TNFRSF8, TNFSF10, TNNI1, TOB2, TOP2A, TOP3B, TOR1AIP2, TPM2, TPT1, TRADD, TRAP1, TRAPPC11, TRAPPC12, TRIM13, TRIM4, TRIM59, TRIM69, TRMT61B, TSC22D2, TSC22D3, TSHR, TSKS, TSNAXIP1, TSPO2, TSPYL2, TTC22, TTC3, TTC9B, TTF1, TTLL4, TXK, TYMS, TYR, TYRO3, U2AF1L4, UACA, UAP1L1, UBA52, UBAP2, UBE2D1, UBE2F, UBE2Q2, UFC1, UGT1A8, UGT2B17, UHMK1, UQCR10, USHBP1, USP10, USP16, USP22, USP44, USP47, UTS2, UTY, VCX3A, VEGFD, VN1R2, VSIG1, VSIG2, VSTM2L, VWA3B, WAPL, WASHC2A, WDR33, WDR4, WDR46, WDR59, WDR76, WDR91, WDTC1, WEE2, WNK4, WNT11, WNT16, WNT2B, XRCC5, XRRA1, XXYLT1, YEATS4, YIPF7, YTHDF2, ZAR1, ZBTB20, ZC3H4, ZCCHC4, ZCCHC8, ZDHHC14, ZDHHC17, ZFAND2B, ZFP14, ZFP36, ZIC1, ZIC2, ZIC4, ZMYM5, ZNF17, ZNF213, ZNF225, ZNF266, ZNF28, ZNF280C, ZNF283, ZNF287, ZNF300, ZNF311, ZNF32, ZNF326, ZNF329, ZNF404, ZNF418, ZNF444, ZNF451, ZNF480, ZNF492, ZNF514, ZNF525, ZNF529, ZNF547, ZNF564, ZNF567, ZNF577, ZNF578, ZNF628, ZNF654, ZNF667, ZNF670, ZNF677, ZNF695, ZNF697, ZNF701, ZNF763, ZNF777, ZNF778, ZNF785, ZNF793, ZNF813, ZNF839, ZNF93, ZP2, ZSWIM1, ZXDB, ZYG11A

Column: oncotarget-06-26729-s005.xlsx-HSC_specific_587-Genes_specifically_methylated_in_HSCs_N_587
Caption: HSCs and LSECs, while 10–16% are uniquely methylated in either cell type (Figure 2E; **Supplementary Table S5**)
Genes (523): ABCC12, ABHD17C, ABI1, ABO, ACKR4, ACOT1, ACVR2A, ADAMTS12, ADAP2, ADCK5, ADCY1, ADCY7, ADGRE2, AGER, AHCY, AIPL1, AKIRIN2, ALPI, AMMECR1, AMOTL2, ANKRD10, ANKRD30B, ANO2, AP5B1, APBB1, APBB1IP, ARAP1, ARHGAP20, ARHGAP30, ARHGAP31, ARHGEF25, ATF6, ATP11A, ATP1A1, ATP2A1, ATP5MC2, ATXN7L2, AVL9, B4GALT3, BAG3, BAZ2A, BCAR1, BCL11B, BCO1, BCOR, BFSP2, BMP6, BORCS5, BTNL3, C11orf42, C19orf18, C2CD4B, C5orf52, C8A, C8orf82, CA9, CALML4, CAND2, CARD8, CASC3, CCDC12, CCDC88B, CCDC92, CCL25, CDH1, CDH26, CDK2AP2, CDX2, CEACAM8, CEMP1, CENPB, CFAP47, CFAP90, CGGBP1, CGREF1, CHPT1, CHRNA3, CHST8, CHSY3, CLCN7, CLDN15, CLEC2L, CLMN, CNFN, CNKSR2, COL23A1, COL4A1, COL4A2, CPTP, CPZ, CRACDL, CRK, CSF3, CSGALNACT2, CSK, CSRNP1, CWC27, CXCL8, CYB561D1, CYP11A1, CYRIA, DALRD3, DAPK2, DCD, DCSTAMP, DDX55, DEFB124, DHH, DIP2A, DLEU7, DLG5, DLGAP3, DMBT1, DMRT3, DOK7, DRAP1, DRC1, DSP, DUSP7, DUSP9, DYNC1I1, DYNC2I2, DYNLT1, DYRK1A, E2F2, ECHDC3, EEA1, EED, EIF2AK3, EIF5B, ELOVL2, ELP1, EMID1, EMILIN2, ENDOD1, ENOPH1, ENTPD2, EPM2AIP1, ERC1, ERP27, ERVFRD-1, EVC, EVC2, EZH2, FAAP20, FAIM, FAM107A, FAM180A, FAM219A, FAM91A1, FAM9C, FCN1, FCRL6, FGFRL1, FLII, FMN1, FNBP1, FOXL2NB, FOXO4, FUCA1, FUT7, FXYD5, FXYD7, G0S2, GAL3ST3, GALE, GALNT18, GALNT6, GAPVD1, GAREM1, GARIN2, GBP5, GCOM1, GEN1, GET3, GFPT2, GFUS, GPR26, GPX7, GRIK3, GRM4, GRM8, GSTA3, H2AP, HBM, HDAC10, HDAC6, HEPACAM2, HES2, HEY1, HIRA, HLA-F, HMGB2, HOMEZ, HSD17B2, ICMT, IFIT5, IGBP1, IGF1R, IL17C, IL17REL, IL20RB, IL3RA, INA, INSYN2A, INTS3, INTS6L, ITCH, ITPR3, ITPRIPL2, JMJD6, JPH4, KCNA3, KCNH6, KCNJ11, KCNMA1, KCNQ4, KDELR3, KDM4C, KIAA0040, KIAA0232, KIAA0825, KIF21A, KIF7, KIN, KISS1, KISS1R, KLC1, KLHDC8A, KLHL21, KLHL25, KLHL36, KMT2B, KREMEN1, KRT6A, KRT6B, KRTAP10-8, KRTAP4-11, L3MBTL4, LHX2, LHX8, LMNB1, LMNTD1, LOXL1, LPAR2, LRIG1, LRIG3, LRRN2, LTB4R, MACIR, MAGOHB, MAK, MANSC1, MAOA, MAP1LC3B2, MAP3K6, MAP4K1, MAPT, MAZ, MCL1, MEFV, MFSD12, MGAT4A, MGRN1, MIEF2, MIER3, MINPP1, MMRN2, MOSPD1, MPPED1, MRPL24, MRPL40, MS4A3, MT3, MVB12B, MYG1, MYH7, NAA30, NALF1, NANOS1, NAPSA, NAV1, NBEAL2, NCAM1, NCKAP1, NCOA7, NCOR1, NDUFAF3, NEFH, NEFM, NEK4, NEK9, NFATC2, NFIL3, NHERF4, NHLRC1, NIPA1, NKAIN1, NLRP3, NOA1, NOL4L, NOL9, NPAS3, NPHP4, NR5A1, NRIP1, NRXN2, NSG1, NT5M, NTRK1, NUP210, NUTM2F, OBSCN, OIP5, OPRM1, OR10AD1, OR10S1, OR14J1, OR4D9, OR4E2, OTX1, P2RY1, P2RY13, P2RY2, P2RY8, PABPC1L2A, PATL2, PBK, PBX2, PCARE, PCBP4, PCSK9, PDCD2L, PDCD6, PDCL2, PDLIM4, PDXP, PEDS1, PHYKPL, PIGL, PITPNM1, PITX1, PKN3, PLA2R1, PLCB2, PLEKHA6, PLEKHA7, PLEKHM3, PLEKHO1, PLPP2, PLSCR3, PLXNB1, PNPLA3, POLR2B, POMGNT1, POU2F3, POU5F1B, PPARG, PPFIA2, PPIF, PPIL2, PPP1R11, PPP2CB, PPP3R1, PQBP1, PRAMEF18, PRAMEF19, PRDM11, PRDM16, PRIMPOL, PRKACA, PRR19, PRRT3, PRSS53, PRSS57, PTCD3, PTDSS2, PTK7, PTPN2, PTPRN, PUSL1, QSOX1, RAB36, RAB4B, RAD50, RAI2, RALGPS2, RAPGEFL1, RARG, RBM15B, RBM20, REM1, RER1, REV3L, RGMA, RGS6, RHOF, RIBC2, RIMKLB, RIN1, RLF, RNFT2, RNH1, ROR1, RPS8, RRAS, RREB1, S100A9, SAMD4B, SCAF1, SEMA3F, SEMA6B, SESN2, SF3B2, SFTPB, SGK1, SGSM1, SGSM3, SHANK3, SHB, SKI, SLBP, SLC20A1, SLC25A16, SLC25A22, SLC25A5, SLC32A1, SLC35D1, SLC38A1, SLC5A1, SMARCD3, SMDT1, SOWAHB, SOX9, SPACA5, SPACDR, SPATA32, SPEF1, SPEN, SPINT2, ST3GAL5, STN1, STOM, SWSAP1, SYNGR4, SYNM, SYNPR, TACC2, TACC3, TARDBP, TAS1R1, TBX18, TBX4, TEAD2, TEAD3, TENT4A, TET2, TEX36, TFF3, THEM6, TIGD6, TLNRD1, TMEM109, TMEM129, TMEM132D, TMEM165, TMEM179, TMEM198, TMEM63C, TMSB4X, TNFRSF10B, TNFRSF1B, TNP1, TPPP3, TRAF4, TRIR, TRMT2A, TTC39A, TTLL1, TUBA1C, TUBA4A, TYMP, UBFD1, UBL5, UBQLN2, UBXN10, ULBP3, UNC119B, UNC13A, UNC13D, UNC5CL, UPF1, USH1C, USP12, USP3, UTP14A, VASH2, VENTX, VPREB3, VPS53, VSTM5, VWC2, WDR89, WIPF1, WNK3, WSB1, YAP1, YBX1, ZBTB44, ZCCHC2, ZFR2, ZFYVE9, ZNF107, ZNF280A, ZNF317, ZNF354B, ZNF44, ZNF565, ZNF705D, ZNF710, ZNF768, ZP1, ZSCAN23

Column: oncotarget-06-26729-s005.xlsx-LSEC_specfic_837-Genes_specifically_methylatedin_LSECs_N_837
Caption: HSCs and LSECs, while 10–16% are uniquely methylated in either cell type (Figure 2E; **Supplementary Table S5**)
Genes (770): ABCA5, ABCC1, ABHD15, ACKR3, ACOT11, ACTB, ACTL9, ACY1, ACYP1, ADAM7, ADAMTS15, ADORA3, AEBP1, AFAP1L2, AGA, AGBL2, AGK, AHDC1, AIF1L, AJM1, AK3, AK4, AKAP8, ALDOC, ALG11, ALOX5, ALPP, ALS2CL, ANGPTL8, ANKEF1, ANKRD24, ANXA11, ANXA8, ANXA8L1, AOC3, AP1S1, APOA4, APOC2, APOC4, APOE, AQP5, ARF5, ARL2BP, ARMC8, ARSK, ARVCF, ASB13, ASB16, ASF1A, ASGR1, ASPSCR1, ATF1, ATF5, ATG101, ATG16L1, ATOSA, ATP2B2, ATP8A2, ATPAF2, ATXN2L, ATXN3L, ATXN7, B3GAT3, B3GNT5, BANP, BCL2L12, BCL7B, BHMT, BICRA, BLOC1S3, BLVRB, BMPR1A, BOLA3, BTLA, C11orf24, C12orf57, C14orf119, C1QA, C1QL2, C1QTNF12, C1QTNF4, C1QTNF8, C1orf174, C2orf76, C8G, C9orf152, CADM3, CAPG, CAPNS1, CARNS1, CCDC106, CCDC124, CCDC125, CCDC148, CCDC174, CCDC183, CCDC33, CCDC57, CCDC6, CCDC88C, CD244, CD300LB, CD44, CDC123, CDC42BPB, CDC45, CDH22, CDK3, CEBPB, CELA2B, CELSR1, CELSR2, CENPI, CENPU, CEP112, CERK, CES1, CFAP45, CHST13, CHST4, CIAO1, CIB4, CIBAR1, CIDEA, CIMIP2C, CLEC9A, CLMB, COG7, COL5A1, COL8A2, COPG1, COQ2, CORO1C, CPA6, CPEB2, CPN1, CRHR2, CRIP2, CRTAM, CRTAP, CRYGA, CSH1, CSH2, CSNK1G2, CST1, CSTL1, CTAGE9, CTRC, CTSZ, CXCL10, CYB5D2, CYP2A13, CYP2D7, CYP2W1, CYP46A1, CYP4F8, CYP8B1, CYREN, CYS1, DAPK3, DBNDD2, DCAF17, DCUN1D2, DDX25, DDX56, DEFA4, DEFB119, DFFB, DHX16, DHX30, DNAJA1, DNAJB5, DNM1, DNMBP, DNMT3B, DOC2B, DOCK6, DPEP2, DPP7, DPYS, DPYSL2, DRAXIN, DUSP12, DUSP15, DUSP6, DZIP1, E2F4, ECH1, EDC4, EEF1A2, EFNA1, EFNA4, EID2B, ELP6, EMD, ENO3, ENTPD7, EPPIN, EPS15, ERCC1, ERGIC1, ERMAP, EVPLL, EXOC3L1, EXOSC10, EZH1, F11, FAHD1, FAM13A, FAM151B, FAM167A, FAM169A, FAM193B, FAM241A, FAR1, FASTK, FBP2, FBXO25, FBXW5, FBXW8, FCAR, FCGRT, FHIP2A, FIMP1, FKBP11, FKBP1A, FMR1, FNDC11, FOXA3, FPR1, FUOM, FUT5, FXYD1, FZD1, FZD9, GABBR1, GABPA, GANAB, GATD1, GCC1, GCG, GCH1, GDF9, GINS2, GINS3, GLOD4, GLRA2, GLRX, GMPPA, GOLGA2, GOLGA3, GPKOW, GPLD1, GPR132, GPR137, GPR34, GPR6, GPR88, GRAPL, GRID2IP, GRK4, GRM2, GSAP, GSC2, GSDMB, GSTO2, GTF2IRD2B, GUSB, GYS1, HAO2, HAS3, HCFC2, HDHD5, HEATR1, HEPACAM, HGS, HID1, HIGD2A, HIVEP3, HLA-DRB1, HMOX2, HOMER3, HOXB3, HOXB5, HPR, HROB, HSD17B3, HSPG2, HTATIP2, HTR3A, HTT, IDUA, IFFO2, IFI6, IFNGR2, IGSF6, IL11RA, IL15RA, IL19, IL27, IL27RA, IL38, INF2, INSIG1, INSM2, INTS1, IQCJ, IQCN, IRF9, ITGB1BP2, ITGB5, ITIH1, ITIH3, ITIH4, JPH2, KANK3, KCNE2, KCNE4, KCNE5, KCTD15, KDM2A, KIAA1549L, KIF12, KIF16B, KIFC2, KIR2DS2, KIR3DL1, KIRREL2, KLF12, KLHL2, KLHL26, KLK4, KLK5, KMT2D, KRT1, KRT3, KRT77, KRT80, KRTAP19-3, KRTAP3-1, KRTAP4-12, KRTAP5-6, KYAT3, LAMB1, LAMTOR3, LARP1B, LAX1, LCN2, LEUTX, LGI2, LGI4, LGMN, LIAS, LINGO3, LMNTD2, LONRF2, LONRF3, LOXL4, LPCAT2, LRG1, LRRC45, LRRC73, LTB4R2, LTBP1, LTK, LYZL4, LZTS2, MAB21L3, MAD2L2, MAL, MALT1, MAN1B1, MAP2K3, MAP3K11, MAP3K4, MAP3K9, MARK4, MBL2, MCRIP2, MED16, MED20, METTL14, METTL25B, METTL8, MFF, MGAM, MGARP, MGAT4B, MIP, MITD1, MMGT1, MOB3A, MOSMO, MPG, MPST, MRNIP, MRPL15, MRPL55, MRPL9, MRPS31, MS4A12, MS4A6A, MTG2, MTTP, MYCL, MYL10, MYL12B, MYL3, MYL6, MYO1B, MYO1E, MYO5C, MYO7A, MYOZ3, NAA10, NAIF1, NAMPT, NANOGNB, NAP1L4, NARS1, NBPF1, NCBP3, NCOA4, NCR2, NECTIN4, NEU4, NEXMIF, NFKB1, NHP2, NHS, NIPAL1, NIT2, NKAIN2, NLRP8, NME6, NMRAL1, NOP2, NOS1AP, NOX3, NPC1L1, NPEPPS, NPPC, NPSR1, NR4A1, NRL, NSF, NTF4, NUDT8, NUDT9, OAF, OAZ3, OPA3, OPN1SW, OPRD1, OPRL1, OPTN, OR1A2, OR1F1, OR2C3, OR2M2, OR2T27, OR52K2, OR52W1, OR5AR1, OR6K2, OR7E24, OR8B8, OR8J1, ORC1, OTUD5, OXER1, PABIR2, PACC1, PACS1, PAPLN, PARP9, PCBD1, PCDH11Y, PCIF1, PCK1, PCM1, PDC, PDE6C, PDK3, PDYN, PEG10, PEMT, PENK, PEX10, PEX19, PFDN4, PFN1, PGA5, PHACTR4, PHYH, PIAS3, PIK3CG, PIK3R1, PINX1, PKP4, PLCB3, PLCD3, PLCH2, PLPPR3, PLXNA2, PMPCB, PMS2, PNPLA2, PNPLA5, POGLUT2, POLR2L, POMZP3, POP7, PPP1R10, PPP1R12C, PPP1R14B, PPP1R14D, PPP1R3B, PPP1R7, PPP4R3A, PPP5C, PRG4, PRR15L, PRRC2B, PRRG3, PRSS33, PSCA, PSG11, PSG3, PSG4, PSG6, PSMA7, PSMD2, PSMG3, PTCHD1, PYCARD, PYDC1, RACK1, RAI14, RALGDS, RANBP17, RAPGEF5, RASA3, RBBP4, RBM34, RBM47, RBMXL1, REEP6, REG4, RELT, RENBP, RET, RETN, RHEB, RHEX, RHOA, RIBC1, RIMS1, RIMS2, RIPK2, RLIG1, RLN3, RMND5A, RNASE8, RNF123, RNF167, RNF186, RNF24, ROCK2, RPL10L, RPL29, RPL35A, RPL7L1, RPP30, RPS15A, RRAGD, RRAS2, RSPH9, RTEL1, RUBCN, RUFY1, RUFY3, RUNX1T1, RWDD2A, RWDD2B, SAP30BP, SCD, SCO2, SCRT1, SEBOX, SEL1L3, SELENOI, SEMA3G, SEMA5B, SEMG2, SERF2, SERPINA10, SERPINF2, SERPING1, SFRP5, SFTPA2, SH3PXD2A, SH3TC1, SHARPIN, SHBG, SHCBP1L, SHPK, SIGLEC7, SIRAL2, SIRT6, SLC11A1, SLC16A2, SLC17A1, SLC17A7, SLC25A18, SLC25A29, SLC25A47, SLC26A9, SLC27A2, SLC33A2, SLC34A1, SLC35C1, SLC39A10, SLC3A2, SLC43A3, SLC4A2, SLC6A4, SLIT3, SMC1A, SMIM24, SNAPC2, SNED1, SNRPE, SNX18, SNX4, SOCS6, SOX8, SPA17, SPAG11B, SPAG4, SPAG7, SPANXD, SPATC1L, SPEG, SPNS2, SRGAP1, SRXN1, ST7, STK32A, STRBP, STX16, STYK1, SUDS3, SULT2A1, SUN2, SUSD3, SWI5, SYMPK, SYNGR2, SYT7, TAF4B, TAOK3, TAP2, TAPBPL, TASL, TBC1D28, TBCA, TBCEL, TBX22, TCEA3, TCP11, TEF, TENT4B, TERT, TFEB, THNSL2, THOC7, TIGD2, TIMM17B, TIMM29, TLE1, TLX2, TM4SF5, TM7SF2, TMCC3, TMEM121B, TMEM131, TMEM132A, TMEM147, TMEM183A, TMEM202, TMEM38A, TMEM71, TMEM8B, TMTC2, TNFRSF10A, TNFSF14, TOP1, TOP1MT, TOP6BL, TP53I13, TP53INP2, TPRX1, TRAPPC3L, TRAPPC5, TREH, TRIM28, TRIM67, TRIT1, TRPV3, TSGA10, TSPAN1, TSPO, TTC36, TTC7B, TTPA, TUBB1, TUBB3, TUBGCP6, TXNDC11, UBB, UBE2D4, UBE2M, UBTF, UNC5A, UPB1, UQCR11, UQCRQ, USB1, USP18, USP28, USP36, USP46, VCPKMT, VPS33B, VTCN1, VWA1, VWCE, WASF3, WDR45, WDR53, WDR87, WDR90, WNT4, WWP1, YBX2, YKT6, ZBTB42, ZBTB48, ZC2HC1C, ZFAND5, ZFHX3, ZFYVE28, ZNF12, ZNF284, ZNF354A, ZNF384, ZNF410, ZNF441, ZNF536, ZNF571, ZNF592, ZNF595, ZNF621, ZNF644, ZNF682, ZNF718, ZNF786, ZNF98, ZNRF3
